Paper: PMC5916380
Source: Rummagene, which extracts columns of genes from supplementary tables. Genes are given as human symbols even where the study used another organism, and not in the table's order.

Column: ott-11-2279.nxml--Gene
Caption: cases with 2 or 3 coexisting mutations and 8 cases with a single mutation (**Table 2**)  Mutation analysis of GIST wild typesMTCDK4EGFRPIK3CANRASKRASERBB2AKT1ABL1rs11555435E545KBRAFG13SR24CG12D
Genes (10): ABL1 BRAF EGFR AKT1 KRAS CDK4 NRAS PIK3CA MCAT ERBB2
